Paper: PMC9386267
Gene lists read by software from the paper's tables and supplementary files (Rummagene). Names were converted to human gene symbols, whatever the organism studied; row order is not kept.

Column: fnmol-15-889796.nxml--Condensin_subunits_involved_in
Caption: research. Related condensin subunits and symptoms of nervous system developmental disorders are summarized in **Table 1**  Subunits and symptoms of condensin associated with nervous system developmental disordersSMC2NCAPG2NCAPD3NCAPH2NCAPD2NCAPH
Genes (6): NCAPG2, SMC2, NCAPD2, NCAPD3, NCAPH2, NCAPH
